Source: Rummagene, which extracts columns of genes from supplementary tables. Genes are given as human symbols even where the study used another organism, and not in the table's order.

Genes (5): COL1A1, FOS, GAPDH, JUN, MMP9
Column: oncotarget-08-43967.nxml--Gene
Caption: Based on the information in the STRING database, the PPI network contained **3**  The core genes and their corresponding degreeRPS2RPL5RPS15HSPA8COL4A1

Genes (5): COL1A2, COL2A1, EGR1, FOXO1, THBS1
Column: oncotarget-08-43967.nxml--Gene_1
Caption: Based on the information in the STRING database, the PPI network contained **3**  The core genes and their corresponding degreeRPS2RPL5RPS15HSPA8COL4A1

Genes (5): CCN2, COL3A1, RPS6, RUNX2, VWF
Column: oncotarget-08-43967.nxml--Gene_2
Caption: Based on the information in the STRING database, the PPI network contained **3**  The core genes and their corresponding degreeRPS2RPL5RPS15HSPA8COL4A1

Genes (5): COL4A1, HSPA8, RPL5, RPS15, RPS2
Column: oncotarget-08-43967.nxml--Gene_3
Caption: Based on the information in the STRING database, the PPI network contained **3**  The core genes and their corresponding degreeRPS2RPL5RPS15HSPA8COL4A1

Paper: PMC5546454
